Paper: PMC8979805
Source: Rummagene, which extracts columns of genes from supplementary tables. Genes are given as human symbols even where the study used another organism, and not in the table's order.

Column: jrd-68-110.nxml--Gene
Caption: PCR system (Thermo Fisher Scientific K.K., Tokyo, Japan). The primers used are listed in **Table 1**  Nucleotide sequences for primers used in this studyForwardACTBKRT8CDH1OVOL2VIMCDH2SNAI2ZEB1
Genes (8): ACTB CDH1 CDH2 KRT8 OVOL2 SNAI2 VIM ZEB1
